Paper: PMC3262202
Source: Rummagene, which extracts columns of genes from supplementary tables. Genes are given as human symbols even where the study used another organism, and not in the table's order.

Column: bcr3015-S7.CSV--Unnamed_4
Caption: 0.01 and 0.05, respectively. Fold changes ranged from half to almost fourfold (Additional file **7**)  Additional file 7The 862 differentially expressed genes. Gene identifiers (ID), chromosomal locations, fold change (FC), P value, and Benjamini-Hochberg (BH) multiple testing corrected P value  Click here for file
Genes (708): FXR2, TSHZ3, BMP2K, PPTC7, TMOD1, IPO9, ALS2, ZNF619, OR5P2, INSIG2, GEMIN6, C1orf50, SAXO6, OSM, CMTM8, INTS10, JDP2, LCOR, HNMT, GABBR1, UXS1, NAT14, ACBD6, CDC45, PDIK1L, USP16, SAP30BP, S100A2, ENTPD2, MYC, S100A13, BTG2, IER5, CAMK2N1, PARP1, TSKU, OSGIN2, OR4S1, ERF, THTPA, B4GALNT4, KIAA0586, MID2, YWHAG, PWP1, ASIC4, CSAD, UTP15, NKD2, TSPAN15, XRN2, ASIC3, BRF2, PTGES, ABO, TMED5, ZNF416, ZNF331, AMER1, HRH4, KIAA1217, DLX2, CTXN1, OR2B6, H2AC11, SNX4, WDR83OS, SLC1A1, RNF180, PTCH1, SARAF, PLPP4, PLCL2, KIF14, ZCCHC14, AKNAD1, HYLS1, FUCA1, SPTBN1, PRAP1, COG8, NR1D1, RALGPS1, NRG4, PRSS23, CPNE1, RAB34, PIGR, ARK2C, OR6K6, GTSF1, CRNN, MICA, ADIRF, GINM1, SNRPB, FAM174C, CNOT2, IFT81, FAM193A, COL14A1, ADK, ZMYM6, DR1, DVL3, ADAM22, TRIM39, PFDN6, ODF4, AHDC1, VPS13D, PIK3R6, BCAT2, SDC3, AGAP2, AKR1C4, BRPF3, CYP27B1, EXOC3L2, GPR19, NKTR, RHPN1, CLDN14, OR11A1, TAS2R41, LRRC8D, CTNND1, SPRY1, ZMAT5, STEAP4, DCLRE1B, ZNF672, OR4X1, CD2, PTAFR, HSD3B7, ASH1L, ZDHHC21, BCAP31, SLC30A3, IFT70A, RASGRP4, PRTN3, DOK5, SLC35G1, LSM10, EXT1, VAMP2, CITED4, HMGCL, ZNF277, RNF103, IKZF1, SAC3D1, SLC6A7, PHAF1, SPOCD1, CEBPD, ZNF384, HDAC11, TNFSF4, RALGPS2, POLI, NUP93, PLAGL1, KLK14, ZMIZ1, PIEZO2, HAP1, FBXO4, ECH1, MYDGF, OR8H3, KIFC3, REN, EDC4, MINK1, MRPL37, BRWD1, ZNF304, SSRP1, PRR23E, WDR13, ASNS, PARPBP, ZNF44, PDPR, VAMP4, TLL1, HAL, DPEP1, KIAA0930, CAMK1, LAMTOR2, CFAP47, BCLAF3, GPR4, CEP97, CAMTA2, HSPB6, ABHD11, SGSM2, PFKFB3, GBA1, DARS2, RDH13, NRBP2, HAT1, ERGIC2, GATA2, CALD1, ZNF418, PSKH1, GAPDHS, NEXMIF, MYADM, SF3B2, P2RX1, EPB41, PDLIM3, CNNM4, ELMO3, SNRNP70, OR5H2, TIMM50, OR2AT4, OR56A1, SSR2, USP39, ECHDC1, CARMIL2, PHLDB2, DHX9, GPKOW, BNIP2, OR56B1, SLC28A1, SF3A1, MAGEC2, UBXN11, EDF1, DNHD1, BCAM, SLC16A9, KIF20A, GRIK1, GALP, CDIN1, CD1C, MKS1, NECAP2, GTPBP1, ATG9A, HSD11B2, ATP13A2, ASL, TGM3, COL4A2, ABCA9, OR2AG2, CIT, AIP, ODC1, SMC1A, FAM20A, DIAPH1, MFRP, WDR46, ARL8A, RAPGEF4, CACFD1, GPR87, ZNF606, MRPL9, ZSCAN29, TRIM4, SERPINA1, GSK3A, OR6K3, INSM1, ORAI2, RAB37, FBXO39, GLRX2, KLHL20, SIN3B, MRPL12, OPRD1, GID4, ZNF407, RDH14, BIRC2, NDUFB7, ZNF230, VPS13B, BAX, RRP1, CIAO1, YTHDF3, MAFK, FAM50B, SLC25A3, LPCAT3, ELMO2, LRFN4, SNAPIN, DOCK10, DMAP1, FERRY3, OR56A4, ARL2, THOC1, NDUFV3, AIG1, LSM14A, ZNF449, KRT13, FAM20B, SNRPF, PCDHB9, NIT2, LALBA, OR52W1, INTS14, NTHL1, EMC4, IRAK1BP1, PLXDC1, GTF2E2, LRRC42, RAB5IF, NOL10, SEC63, TOR1AIP1, GUCA2A, TAT, ZBED4, ALDH6A1, MED19, MUCL1, MR1, OTUD7B, RPL39L, TAOK2, NOC3L, CALCRL, NENF, LRRC23, NUP210, SNRK, RIPOR3, DIP2C, CNOT1, ALAS1, ZNRD2, CACUL1, GRAMD2B, CEP192, CC2D1B, FGF12, ITGA7, ZNF551, MYG1, PRRT2, VAPA, ADAM8, VCL, ZKSCAN4, ENPP4, SLC25A12, OIT3, TNFRSF25, GAK, PLA2G2D, RAD23A, H2BC17, ZER1, DPH5, EPHA3, MYCT1, C7, CCDC6, PCM1, CHST14, RRAGA, KAT5, SLC16A11, ASXL2, TM7SF3, MARK3, GREM1, OR5AN1, CBLL1, PAPPA2, SPARC, QNG1, S100A8, LSM8, LZIC, OR10H2, FGG, TIMP1, CASZ1, LPAR5, CCL2, ABI3BP, RRP15, CDK19, EMG1, OR3A3, RNF168, MRPL38, THBS1, NKRF, ZNF79, CLCA1, ATP6V1B1, ECHDC2, ZNF341, WFDC10A, LRP1, MRPS15, UBP1, DLL1, RAB32, ADGRB1, CFAP46, BTAF1, KDF1, JAM3, SNX33, ZNF134, CYP4B1, UVSSA, ONECUT2, KLHL30, ETV6, WNT2, TRMO, AADACL2, MRPS11, LENG8, PDHB, OR6C2, FSIP2, CALCOCO1, ZNF83, ZNF281, COL4A5, ATP6V0A1, ARFGEF1, UTRN, CEACAM5, COL26A1, LTBP3, TP53INP2, RETNLB, NEDD1, SPPL2B, USP5, RABGAP1, CD300LG, SLC30A6, ZBTB9, AFP, OR51Q1, OR6C3, MEGF8, PLA2G3, NDRG4, PITPNM1, STXBP4, CCDC167, DHX15, NDUFB2, LHFPL2, CBFB, ZNF264, RNF169, MRPL51, ZDHHC22, BAD, VPS33A, BNIP1, IFI27, CTIF, ATXN7L2, UBA6, DICER1, RFX5, USP31, ZNF609, TMEM65, SMARCC2, USP48, AGPS, TUSC1, MOSPD2, MTCP1, DDX56, NRGN, OR52H1, ABCD4, TMTC1, PASD1, KDM3A, IL38, PSMD6, LEF1, SUSD6, ADAM33, DGCR2, NOP56, TULP3, PDE4A, UQCC2, TSPYL1, DUSP4, ZNF160, NCOR2, PPP1R15B, SAPCD1, KCNH4, POU2F3, RGMB, IGSF1, MAX, PPDPFL, SLBP, HIGD2B, KYAT1, GNB5, CNTN1, TMEM42, SLC25A28, MAN1B1, RHOD, SLC38A3, STMN2, LHX6, OR2AG1, OR2L13, PHF10, PDK4, NUPR1, SLC2A4, CNOT11, TP63, OR13H1, NAT2, FBXO32, OR4X2, KAT2B, ARHGAP15, AXDND1, SPAG9, KAT8, OR1L1, NTSR2, OR10AD1, SYN3, SNRNP35, CDC6, TMEM60, MRPS30, MMP10, ZFP3, KRT5, OR7A17, SLC29A2, TIPRL, PDE4D, SGPP1, CAMK2G, MEF2D, IRAK3, KPNA1, ZNF572, CPQ, STK11, PMF1, SH2D1A, PPM1F, POLR1C, TAS2R5, MAMDC2, TBCC, GLRB, CES2, ZFYVE19, CREBZF, GCN1, POGLUT3, UBR3, SNX1, ZNF212, TMOD2, SLC23A2, FBXW5, MGRN1, GLRX5, BFSP1, DARS1, FTO, POU2F1, B3GALNT1, CNNM3, CD5, CHM, CEP350, TTC19, WFS1, CSMD2, GSR, TECPR2, PARG, PARVB, C8A, MYO1G, MYO1A, PPP3R1, ANP32E, CELSR3, FAP, PLA2G12B, BDNF, MCF2, EIF4EBP1, OR2T6, CBY2, ARHGEF3, CD59, PRRG3, BBS2, OR1L8, TBCD, ZNF280A, DEFA5, PAMR1, GASK1B, PRCC, DEPP1, ZBTB14, SP3, OR11G2, CCDC51, TEX14, SCAMP3, NAALADL2, ACVR2B, TFAP2A, PAPOLA, CH25H, CDC27, OXER1, TAFA5, GNAI1, TWNK, CPS1, CDH1, XPO1, TSEN15, ZNF45, DHX57, MEGF6, OR52B4, CMTM4, MIIP, GML, ADPRHL1, RALGDS, TMC1, PURB, NVL, TES, OR9K2, ZNF616, UBR5, ELL, VAV2, KIAA0825, INPP5J, RNF217, AGRN, SCYL3, USP47, SNAPC2, TRADD, PKHD1, MAD2L1BP, CD33, ST6GAL1, CDK16, ALG14, OR2W1, NAGS, MRPL24, NFAT5, PHB2, AIMP2, GATD3, VSIG2, DCAF17, OAZ1, GNS, ASB6, GABRA1, CWC25

Column: bcr3015-S7.CSV--Unnamed_5
Genes (637): ENPP4, SLC16A9, CASZ1, YWHAG, PITPNM1, CLDN14, CMTM4, S100A8, SYN3, RHPN1, EMG1, DARS2, CRNN, PRRG3, GABRA1, CYP27B1, TIMM50, OR11G2, NEDD1, MYC, CAMK2G, BIRC2, RRP1, FSIP2, GNB5, MCF2, CES2, VSIG2, TRMO, NEXMIF, GID4, RASGRP4, UBP1, SLC35G1, OR52B4, OR1L8, UTRN, HAT1, FAP, KIAA0930, MYO1G, BAD, UTP15, OR52W1, HSD3B7, CD300LG, OR6C2, MRPL38, BCAP31, JDP2, GNAI1, CALCOCO1, ECHDC2, PCM1, TRIM4, SLC6A7, PSMD6, ARHGAP15, GEMIN6, RRAGA, TAFA5, NTSR2, SPRY1, ATXN7L2, CBFB, ZNF616, SLC28A1, MR1, CAMTA2, TAS2R5, GPR87, COG8, INTS10, PIGR, ZNRD2, NAALADL2, CARMIL2, LTBP3, ABCA9, PRCC, OR52H1, OR2L13, NDUFV3, GTPBP1, ZNF160, PWP1, OR3A3, DIP2C, SNRPF, KRT13, CNNM4, ALAS1, NKD2, CELSR3, VAMP2, SLC23A2, GML, CEACAM5, AGPS, ZNF572, CTNND1, SCAMP3, AADACL2, NT5C1B, PLA2G12B, SAPCD1, OR10H2, NECAP2, REN, SLC30A6, NVL, TMOD1, TBCC, CNOT2, TUSC1, OR2AG2, MED19, MAMDC2, SLC25A12, CEBPD, NOL10, LZIC, FERRY3, P2RX1, TOR1AIP1, USP39, CNTN1, OR6K6, IL38, QNG1, OR2W1, BRF2, OR56A4, ERF, ZNF212, CITED4, MTCP1, CCDC6, HMGCL, BAX, MEGF8, MRPL37, FAM50B, TES, TMTC1, EIF4EBP1, CCDC51, HAL, ALS2, NUP93, PWWP3A, PLXDC1, CAMK1, DUSP4, B4GALNT4, IFT81, BCAM, RETNLB, AIG1, ZNF672, ADIRF, RNF180, ZBED4, TSHZ3, CSAD, ONECUT2, NDUFB2, CBY2, CPNE1, ASH1L, CC2D1B, MARK3, ANP32E, IRAK1BP1, SMARCC2, CD2, CEP192, NENF, MRPL24, PDPR, GATD3, ASL, STK11, INTS14, ABO, OPRD1, MAD2L1BP, KPNA1, SLBP, MYADM, FGG, ZDHHC22, ELL, CALCRL, BTG2, TGM3, OIT3, FAM20A, WDR83OS, IRAK3, NIT2, GAPDHS, SAXO6, OXER1, SERPINA1, XRN2, TBCD, NCOR2, NUPR1, PLAGL1, ARK2C, SCYL3, LRRC8D, SNX1, PDE4D, CALD1, SDC3, ZMYM6, KLK14, MYDGF, MRPS15, RAD23A, PASD1, ST6GAL1, H2AC11, CPS1, OR9K2, ELMO3, PARG, ABCD4, CHMP3, DMAP1, GPR19, SIN3B, PARVB, RGMB, SNAPC2, PDIK1L, WDR13, C7, ZFYVE19, FAM20B, DPEP1, PPM1F, PMF1, FBXO32, ZNF619, USP48, CTXN1, LEF1, NR1D1, RAB32, OR56B1, IKZF1, BNIP1, NDRG4, IER5, BDNF, RFX5, ZNF134, POU2F3, ZNF281, POU2F1, FUCA1, ARL2, HSD11B2, SNRK, CDC6, GUCA2A, CHM, COL4A5, SSRP1, TULP3, KRT5, STEAP4, AFP, ZNF609, TM7SF3, GINM1, DOCK10, MRPS30, AMER1, OR2AT4, NRG4, PIEZO2, ZBTB9, EXT1, CD59, CYP4B1, FXR2, ABI3BP, OSM, OR56A1, VAV2, MINK1, PARP1, WNT2, ODF4, TIMP1, RPL39L, ZDHHC21, OR6K3, KIFC3, KDF1, NTHL1, LSM10, CPQ, USP31, C1orf50, VPS13D, PPP1R15B, CFAP46, EDF1, RNF169, PARPBP, DLX2, TAOK2, WFS1, ZNF418, KIF20A, UXS1, ASIC3, S100A2, POLI, AKR1C4, HRH4, ASXL2, PKHD1, STXBP4, MEF2D, TSPYL1, PDHB, BFSP1, ZNF606, ABHD11, LRRC42, ATP13A2, SPAG9, MYCT1, ERGIC2, TMEM42, RHOD, RNF168, TMEM65, DGCR2, CDIN1, SPTBN1, SPPL2B, MEGF6, RAB34, OR5H2, RALGPS2, ZBTB14, UVSSA, ZNF331, OR6C3, MOSPD2, FBXW5, PCDHB10, OR10AD1, PRAP1, TIPRL, TRIM39, CNNM3, DARS1, NOC3L, CNOT1, IFI27, SF3B2, TNFSF4, ACVR2B, ENTPD2, GRIK1, CIT, HYLS1, CFAP47, POGLUT3, ADAM33, PHF10, ZNF304, MKS1, CCDC167, GLRB, BRWD1, CSMD2, POLR1C, SF3A1, FTO, CLCA1, OR13H1, TP53INP2, RDH13, CACFD1, HNMT, DHX57, OR5P2, S100A13, ATP6V0A1, LRP1, PSKH1, ADAM22, RALGPS1, TSPAN15, GTF2E2, MRPS11, OR4S1, DEPP1, IGSF1, THBS1, DEFA5, CAMK2N1, BCLAF3, PHAF1, CNOT11, MAGEC2, PLA2G3, ARFGEF1, KIF14, OR51Q1, TEX14, PRSS23, PPP3R1, PLPP4, RAPGEF4, PLA2G2D, ZFP3, OR11A1, JAM3, RAB37, NRBP2, OR5AN1, OR7A17, SLC2A4, OR2B6, AHDC1, PDLIM3, SH2D1A, SLC16A11, KAT8, PFKFB3, KCNH4, GREM1, ADK, PAPPA2, TAS2R41, ADPRHL1, SSR2, SPOCD1, MICA, CH25H, ODC1, SAP30BP, IFT70A, ELMO2, LRFN4, ZNF79, AGRN, ASIC4, ZNF230, MAX, TLL1, ZNF45, ITGA7, SNRPB, AXDND1, BRPF3, CEP350, CD5, NKTR, TENM3, ADGRB1, ADAM8, MAN1B1, CMTM8, NFAT5, UQCC2, MYG1, TTC19, SUSD6, SLC25A28, ZCCHC14, GLRX2, HAP1, ECH1, KIAA0586, PRTN3, PHLDB2, DCLRE1B, INSIG2, ZNF341, C8A, ZNF416, CD1C, OAZ1, ZNF384, XPO1, BCAT2, BBS2, MYO1A, SEC63, GAK, CTIF, GNS, OR2T6, VPS13B, USP5, KLHL30, LALBA, NAGS, GABBR1, PDE4A, STMN2, PDK4, PPTC7, SARAF, RALGDS, GRAMD2B, MRPL51, SLC29A2, GPKOW, PPDPFL, KIAA1217, NKRF, SGPP1, DOK5, ASB6, THOC1, CDH1, SLC30A3, ARHGEF3, FBXO4, TNFRSF25, KLHL20, CACUL1, OR1L1, DHX15, COL4A2, USP47, ASNS, SLC25A3, ZNF407, RABGAP1, NUP210, CCL2, GALP, NDUFB7, EPHA3, NRGN, TMED5, CDC27, HSPB6, DVL3, ATP6V1B1, COL26A1, ATG9A, OR8H3, PTAFR, DDX56, TMEM60, DPH5, USP16, GPR4, INSM1, PAPOLA, DLL1, CD33, PLCL2, CBLL1, COL14A1, LHFPL2, PURB, SAC3D1, AIP, ZMAT5, NAT2, VPS33A, PTCH1, MMP10, EPB41, DR1, DHX9, RAB5IF, VAMP4, GSK3A, SP3, SNX4, OR4X1, DICER1, IPO9, ARL8A, BNIP2, LENG8, ZNF83, FBXO39, TRADD, TMC1, VCL, MID2, TMOD2, DIAPH1, MAFK, VAPA, ZNF264, SLC1A1, MRPL9, GSR, PFDN6, FGF12, TFAP2A, ETV6, YTHDF3, ECHDC1, TAT, WDR46, MGRN1, ZNF449, WFDC10A, PHB2, SPARC, LRRC23, MFRP, PRRT2, GBA1, GCN1, GLRX5, OR4X2, KYAT1, ALDH6A1, HDAC11, LHX6, ALG14, GATA2, ZNF551, RRP15, BTAF1, PTGES, EMC4

Column: bcr3015.nxml--Gene_symbol
Caption: CLCA1 on 1p**2**  Differentially expressed genes on regions with differential copy numberCLCA1DPH5C1orf62ATXN7L2DR1TMED5ALG14LRRC8DDEFA5DUSP4OR6C3CALCOCO1SBEMOR6C2LRP1OR10AD1CSADC12orf10MYO1ALALBAITGA7OR9K2KRT5FAM112BSMARCC2KIAA1924NTHL1KIAA1171
Genes (26): LRRC8D, OR10AD1, ALG14, CSAD, DPH5, OR9K2, LALBA, CALCOCO1, AKNAD1, DEFA5, MYG1, ATXN7L2, DR1, SMARCC2, KRT5, DUSP4, MUCL1, GTSF1, NTHL1, MYO1A, TMED5, ITGA7, OR6C3, CLCA1, LRP1, OR6C2
